Paper: PMC5564657
Source: Rummagene, which extracts columns of genes from supplementary tables. Genes are given as human symbols even where the study used another organism, and not in the table's order.

Column: oncotarget-08-48398.nxml--Protein
Caption: hSNM**1**  hSNM1B/Apollo interacting proteins and the methods used for their identificationTRF2MRE11RAD50MUS81FANCD2hSNM1B/ApolloHSC70HSP70HSP72HSP60Class II β-TubulinastrinFANCP/SLX4PSF2
Genes (8): FANCD2 HSPA1A HSPA8 HSPD1 MRE11 MUS81 RAD50 SPAG5
